Paper: PMC3990162
Source: Rummagene, which extracts columns of genes from supplementary tables. Genes are given as human symbols even where the study used another organism, and not in the table's order.

Column: supp_ddt657_ddt657supp_table1.xls-Supplemental_Table_1-Unnamed_2
Caption: Supplementary Data
Genes (73): PARK7, GMPR2, LGALS14, RAB1A, CHRDL2, CLC, RBFOX1, GCKR, ZBTB21, MSH5, PTPN6, REC8, MAP4K5, FBXO7, EMILIN3, MKLN1, CSRP1, PRDM15, RNPEP, NRG2, PAIP2, SPRED2, CDKL1, WNT8A, PPP1R12B, TGM1, MYO5B, TNFRSF17, LEUTX, PTPRU, DUSP1, CXXC5, LPIN3, MIXL1, CAMSAP2, FGF8, ARF6, EZR, NBL1, BTBD7, EDEM1, SLC23A1, UBR4, KHDRBS1, LAD1, LGALS12, PNPT1, ATL1, TNFRSF9, CTNNA1, UGP2, GSPT1, HBEGF, LMOD1, OGA, PURA, VWF, SERTAD2, FASTKD4, CSMD1, IRF9, HDAC3, PTPN7, RAPGEF1, PSME1, ETF1, PSEN2, SLC4A7, PARP1, TINF2, ELF3, NPM3, DIAPH1
